Paper: PMC9197518
Gene lists read by software from the paper's tables and supplementary files (Rummagene). Names were converted to human gene symbols, whatever the organism studied; row order is not kept.

Column: jci-132-156305-s051.xlsx-Results-Unnamed_1
Caption: Supplemental table 2
Genes (1142): USP14 PDK2 BTK HPGD DNMT3A SLC43A1 LGR4 FGFR1 TAS2R19 PLK3 CS MAP2K4 KIT RIPK1 CYP4F3 TLR4 ALDH7A1 YWHAB ROCK2 RAF1 CLK3 EPHB4 RXRB PIAS4 EPHA3 NTSR1 PIK3R1 CDKN1A MECOM RIOK1 LTB4R IDH1 DYRK3 BMPR2 RET PRKCA TET1 PSMA7 FOXA1 NSD1 ARSL MC1R EPAS1 ACVR1B SMAD1 POLD1 FLT3 SPEN ITGB8 SNW1 ACSM3 STK17B SPOP PTPRU USP37 IDH3B CTHRC1 TRIB2 AKT1 RPS27A ZRANB1 HDAC1 IRAK3 RXFP4 CHST4 PRP4K DKK1 CLK2 SMAD5 ACVR1 NKX2-1 DYRK2 THRB WWTR1 LRP6 CDK13 NEK4 MAP2K1 CSNK2A1 AXL CCND1 CDKN1B CCDC88C PTEN CST1 PFKFB3 ACVR2B ENO3 SLC34A2 PORCN PTPRH CAMK1 NOTCH1 TAF1 CYP39A1 MMP7 TEK GPR157 PRKAR1B MAP4K5 RIPK2 PIM3 LPAR6 MAPK8IP1 SMG1 RAC1 COQ8A KAT2B GRK2 TCF7L2 PARP10 SPIN1 FGFR3 CDK4 TFDP1 VRK1 BDKRB2 TAS2R43 USP25 PYGO2 AURKC LPAR5 MET LRRK2 ACVRL1 SIK2 HSD11B2 MOB1A PLA2G4A NKAP HDAC5 CSNK1G1 PHGDH FASN JAK3 PTK2B BRAF ATXN7 LPCAT1 MAPK6 PRKX PRKACA CCNE1 RARB PLTP GPR132 USP53 NDST1 PCBP1 AURKB MEGF8 CDK16 DNMT1 USP2 PRIM1 VRK3 ADAM19 MAP3K5 BIRC5 NEDD9 USP43 FZD2 NFE2L3 SCYL1 FSTL1 FH TERT OTUD7A SGMS2 TAOK1 EPHA8 PSEN2 MYSM1 UBA52 RIOK3 RFK AMOTL2 BRCC3 RPL5 GSTM4 SLC43A2 AGMAT IHH EPHX2 PRKCD TNRC6B DAB2 CDK8 NR1H3 USP36 DTX4 HADH PSENEN MAML2 NR6A1 SLC25A1 LDB1 PSKH1 STK10 IKBKE USP38 USP34 CYP3A5 EPHX1 GLS FGFR2 UAP1L1 DVL2 TMPRSS13 NR4A1 ULK3 GPRC5A GALNT5 OPN3 YOD1 FMO5 EPHB6 B4GALT3 LPCAT4 MAPK10 ENTPD3 ACVR2A FBP1 LDHB PTCH1 STRN GPR35 GMDS MYC MAP4K3 RPTOR B4GALT1 ZNRF3 MTOR PPARA NEIL3 RO60 FOXRED2 SETBP1 SDSL ENTPD8 LRP5 DHFR STAT2 SACK1G SDC1 DNMT3B CNTNAP3 ERBB4 PRKAB1 CHEK1 PRKAA1 TRIB1 BMP2K CAMK2G ALDH3B1 DAPK1 SKP2 TSHR EPHA6 RORA TUBA1A NR2F6 NR2F1 EPHB1 NFKB2 CUL3 MESD TCTN3 TRRAP TGFBR3 ARAF USP15 TYMS ACER2 MSX2 USP11 P2RY1 CBL TRPM7 COQ8B BRD7 ADSS2 MAPK14 PPARD GAK NFKB1 ESR2 TNKS CDC42 USP10 GPR65 ADORA2B USP13 OTUD5 ADGRL1 PRKCH JAK2 HIPK2 SOX4 IGF1R E2F1 STAT3 STK11 AKR1B10 MOV10 UBE2D3 PRKAG3 BMP7 CHD8 PASK B3GNT3 RNF146 APP NCOA3 FLT1 ERN1 CDK7 CSF1R ZEB1 WDR12 VRK2 AKR7A3 SMAD2 ELF3 SC5D GLB1L2 CSK HMGXB4 SF3A3 SMPD3 STK16 SMPDL3A RPS6KA2 BRD4 CSNK1D BCKDK PRKAG1 PKDCC RELA TIMP3 THOP1 CELSR1 EPHA2 ADRA2A KHK TESK1 SKP1 SLC39A8 ACHE TJP1 S1PR2 JAK1 GPRC5C WWC1 B3GALT2 IRAK1 SMC1A FGFR4 CDK10 RPS6KA1 KREMEN1 SUPT3H PLK4 BDH1 STK36 FRK PRKCZ LARGE2 RPS6KC1 HSP90AB1 USP4 CCNC CDKL5 CDK6 GAPDH MAP3K1 TRIO TGFBR2 ESR1 ITGB6 PDGFRB FZD4 VIPR1 USP24 NEK2 SMURF1 EIF3F ERBB2 OTUB2 PKM STK32C JOSD2 TP53RK PGK2 MAST2 MPL HMGCS2 RPL22 GAD1 STAT4 GGH ENY2 MARK2 LMTK2 XIAP G6PD IFT25 WT1 NKD1 EZH2 PIM2 IRAK2 SMC3 ACVR1C TWIST1 RXRA NEK7 IDH2 FRAT2 SLK VCPIP1 MLKL CHRM3 SRC DYRK1B NSDHL WNK1 NUMB MDM4 TK1 TEAD3 BCL9 BUB1B USP9X CYLD MUSK PPARG MAPK3 DVL3 SLC1A4 KDR AMOTL1 HIPK1 PKN1 FPR1 ADGRG6 NDRG2 BMPR1B B3GALT5 DTYMK H3-5 PRKCQ LFNG CCR1 NR1D1 SGK2 HDAC8 AXIN1 AXIN2 USP28 VSIR SLC2A2 ADA LEO1 MAP4K4 LGR6 POLR2A CDH3 BCL2 SULF2 APC NPSR1 NPY4R CAMK2D TLE3 POFUT1 ZBTB33 MIB1 TYK2 GPR161 USP49 BMPR1A NR2C1 STYK1 EPHB3 QRFPR BRD3 HIF1A MMP28 ALDH1B1 FA2H PPP2R1A LIMK1 HDAC10 ATG4A CALCOCO1 CDK12 CAPN9 PRKDC PTPN11 IRAK4 NEK3 MAOB RORC H3-3A STK3 HCK TP53 TSHZ3 AR THRA MAP4K2 WLS KLF4 HNMT PRKAR2A IFT46 STK35 LZTS2 PIK3CG IKBKB RRM1 THAP11 ERCC2 EPHA4 CDC25A PRKCI EP300 TBL1XR1 GPX2 PIK3CA MAST3 FZD7 MAP3K8 ITCH USP21 SMAD4 ITGB1BP1 FBXW11 FBXW7 SLC16A7 HMGCS1 BCR PGK1 AGO4 KLHL12 USP47 CDK1 TAOK2 ALDH3A1 F2RL1 BUB1 USP22 TEAD1 TMEM231 NCOR2 UBE2B ADCK5 SNAI1 LIFR FGR ADGRL3 XDH DTX2 SRD5A3 ADAM28 MAP3K4 IFT122 FFAR4 PGAM1 PRKCB RRM2 SYK SRSF2 PAK2 RELB MED12 ENO1 GPR107 TLK2 KCNE3 GPER1 TNKS2 PRKCE CLK1 U2AF1 PFAS CAMKK2 NOTCH2 DSTYK GPI LYN ITGB1 GRPR CTR9 PAF1 PRKAG2 PAK1 SLC7A11 HAL CST4 FUT3 SHMT1 ADGRF4 NDP USP18 NR4A2 UGCG GAMT OTUB1 ADAMTS14 OTUD4 CIT CD44 PKMYT1 PRKACB AGO1 KALRN MAPKAPK5 PIK3CB USP40 UQCR10 PTAFR HABP2 PIM1 PCNA RAD21 IDH3A STK39 CREBBP AJUBA STK24 RNF43 BCL9L SCYL2 PIK3R4 STK17A SNAI2 KIAA0586 WEE1 MAP2K7 ILK ARID5B RITA1 TLE2 JAG2 PRX OXSR1 TAS2R3 APH1A PCK2 ABL1 CDKN2A RALA GSK3B ECE2 GPR173 TAS2R31 MAPK8 USP35 SMAD3 ASXL1 CSNK2A2 MAP2K6 TLE1 GIPR GATA3 MDM2 GATA2 HTR1D NRAS ESRRA SOX17 RPS6KA3 CAD ACSS1 SRPK1 KDM6A MAML3 AGO2 MAPKAPK3 CSNK1E CATSPER1 NLK HNF4A NUDT4 CDK5 SIN3A MCL1 CYSLTR1 HDAC4 EPHA7 FOXC1 FZD3 RAB5A RYR2 ADAM17 SCYL3 RPS6KB2 MAP3K6 NFE2L2 OTUD7B EIF2AK2 HNF4G STAMBP TGFBR1 DDR1 USP6 OXTR CCRL2 USP12 STK25 USP42 USP45 TALDO1 CCNY CSNK1A1 NR2C2 SDR16C5 LRRFIP2 CDK17 ERN2 CNGA1 MAPKAPK2 BAP1 MAP3K7 SMO DDB1 UIMC1 MAPK13 CARD11 NOTCH4 SLC2A1 MAML1 DVL1 BRD2 ESRRB MITF MOS ROR1 NRBP1 LATS1 CA13 HRH1 PDGFRA PTK6 CMPK1 HDAC3 SLC2A3 TYRO3 CACNB1 STAT5B SMAD6 CSNK1G2 IDI1 BLK BLMH CASP3 NEK9 H3C2 MYCN PAX8 EPHB2 CDKN3 SKI KAT2A SLC16A1 RNASEL MAP3K2 GPR137 ALDH1A3 UHMK1 ATXN7L3 FKBP8 H2BC5 TEAD4 TKT TWSG1 MAPK9 ADGRG7 ATR TNK1 GPR143 POU5F1 BCL2L1 STAT1 GPR87 HIPK3 SENP2 IFT52 EPN2 STS AKT2 NCSTN GPRC5B SSTR5 HDAC2 TNRC6A TRIB3 NMNAT3 RTF1 DHRS4L2 RBM15 SMAD7 TET2 USP20 ERBB3 MORC4 COPS5 MYCL NR1I2 TNFAIP3 STK38L ADGRG1 ROCK1 USP5 ULK1 SLC2A6 GNA11 PRKACG CAPN8 PRKD3 RARA MAPK11 BCL2L2 POLQ SNRK USP48 ESPL1 SLC4A3 MDK COQ10B LTK ZNF217 REL BMP4 LIMK2 UBB NEURL1B MINK1 HSP90AA1 KAT6A NOTCH3 NEK11 PTGER2 PLK1 OTUD3 STAT6 EPHA10 CASK MYD88 PLK2 TXNDC5 LCK PPM1A OTUD1 JUP ABL2 CTNND1 RYK TBX3 PAK4 SLC9A4 MELK IFT57 RPS6KA4 TJP2 TAOK3 WDR48 TLK1 TCTN2 USP3 ID1 WNT7B TAS2R30 CDKN2C STK4 ACLY GPR153 CDC42BPB HDAC11 ADAM10 RIPK3 PKN2 PKN3 KMT2A SLPI MAP3K9 MAP2K3 CTNNB1 RBPJ FZD1 HRAS GNAQ UBC ELOVL7 USP7 LDHA MAPK7 CILK1 EEF2K SMAD9 USP44 LDHC SDHA AKT3 PGAM2 MMEL1 POLE STAT5A GPR52 BMP2 GLI1 H1-2 TRIM33 NHERF1 NUDT1 CTNNBIP1 CBFB TRIM28 NXN AQP3 USP31 PRKAR2B RPIA SOX2 TUBD1 JAG1 NR3C1 EGFR TPRA1 USP30 VDR YAP1 ZFYVE16 HASPIN PTK2 TIE1 RALB ADGRF1 CXCR4 ENPP4 EIF2AK1 FYN AKR1C2 CDK9 SLC16A3 POLA1 PINK1 HDAC9 CUL1 PDK1 SRPK2 MARK3 USP16 DUSP1 CDK11A EPHA1 CBR3 TAF10 DYRK1A DMBT1 FZD5 CDC42BPG SIK1 MAP3K13 EPHA5 P2RY2 RICTOR CTCF EIF2AK4 CHEK2 VEZF1 IFT172 ENO2 USP32 BCL2A1 PBK ALK CSNK1G3 MAPK1 TRABD2A GPR160 RPS27 MACF1 POGLUT1 HTRA1 SHH ECSIT MST1R ADRA1B ARRB1 F2R SLC39A5 DUSP5 DDIT3 PRKCG KIF7 PDK3 ADGRA3 GLI3 PRKD2 UCHL5 MKNK1 MSMO1 MAP2K2 CDC37 MTHFD1 NR1D2 GCNT3 USP1 MERTK TBK1 WNT10A RIPK4 DDR2 HCAR1 HES1 FBP2 SMURF2 HK1 TLE5 GPR39 STK40 ATXN3 NCOR1 NR5A2 CDC73 RARG PSEN1 PCK1 STK38 GALNT9 KIF3A USP46 GLA GRK6 LPAR2 SLC19A1 PIK3CD STRADB SIK3 TULP3 CDC7 DAPK3 FZD6 GPD1L TBL1X PDK4 PRKAR1A GNAS YWHAE CREB1 TTK FOXA2 PLPP3 SF3B1 STIL RNF138 CDC42BPA TFPI PGD NANOG NRBP2 EPN1 SLC16A4 KRAS CAV1 INSR AKR1B1 SAV1 USP33 IFT20 PRKAB2 ACKR4 PSMD14 STARD8 CELSR2 FOXL2 FURIN YES1 LYZ EIF4A2 HBP1 MAP3K11 CDK3 EGR3 MAP2K5 ADCK2 HDAC6 ABCA5 CRKL RGN SSNA1 RHOA CDK2 E2F3 PRKAA2 TNIK TBCK COLGALT2 HK2 IDH3G POMK SEL1L EIF2AK3 B3GNT6 CP GRK5 GLI2 USP8 BABAM1 MKNK2 FASTK HDAC7 SLC30A7 CDK19 NR2F2 TAX1BP3 TSHZ2 NR1H2 AURKA AMOT MIB2 OTUD6A RPS6KB1 LMO1 VWA2 CDC25C TMEM198 ATM USP19 CHUK TNK2 NEK6 INTS4 MASTL ADCY3 MAPK12 EGR1 TOP2A

Column: jci-132-156305-s050.xlsx-Lib_1-Gene_Symbol
Caption: Supplemental table 1
Genes (204): NLK PIK3R4 LIMK2 MAPKAPK2 MAP3K9 CSNK1E ATR IRAK1 MELK PDK4 STRADB PRKD3 PLK2 STK32C SCYL2 CIT MAP3K5 CSNK2A1 RPS6KC1 RIOK3 FZD6 DYRK2 TTK EIF2AK3 PINK1 WNK1 SF3A3 PTK6 TESK1 NEK7 GAK BUB1B CSK PSMA7 MAST3 MLKL SLK TNIK ERN2 OXSR1 CDC42BPG TRIO MAST2 TAOK1 GRK2 CAMK2G STK16 PIM2 PLK3 MAP3K7 CSNK1A1 DYRK1A TAOK3 EIF2AK1 PRKD2 STK38 UHMK1 SIK3 BCR ATM CDK16 MAPKAPK3 NEK11 GRK5 DAPK1 MAP3K2 MAPKAPK5 MAPK6 STYK1 NEK9 RNASEL APC TNK1 RIPK2 COQ8B TP53RK IRAK4 RYK RIPK4 EEF2K CDK10 HIPK1 SMG1 CTNNB1 MARK3 PAK2 STK40 EIF2AK2 CDK13 ULK3 DAPK3 LRP5 PBK CSNK1G2 POMK CDC7 VRK2 MAP4K5 MAP3K11 CASK MAP3K4 MAP4K3 CAMK2D PRP4K CSNK2A2 ULK1 STK38L NRBP2 GSK3B ROCK2 PIM3 MAP4K2 RPS6KA2 TBK1 MERTK PLK1 ADCK2 RPS6KA3 TRPM7 DYRK1B TNK2 MAP4K4 SCYL3 PCNA NRBP1 CLK2 LMTK2 PAK4 SRPK1 SRPK2 CDC42BPA NEK2 IRAK3 SGK2 CHEK1 RPS6KB2 CDC42BPB CSNK1D TRIB2 MASTL MARK2 HIPK2 ROR1 PLK4 SIK1 NEK4 MAP2K6 TLK2 NEK6 MAP2K3 RIOK1 RIPK3 EIF2AK4 TLK1 MAP3K6 MKNK2 TRIM28 RPS27 BRD3 POLR2A MINK1 PSKH1 BCKDK STK39 STK4 RPS6KA1 IRAK2 PRKX PTK2B VRK1 HIPK3 SIK2 ILK TRRAP AXIN1 PRKDC TAOK2 RIPK1 TRIB3 TRIB1 CAMKK2 SNRK LIMK1 FASTK CLK1 CDK17 ADCK5 SCYL1 TRIM33 PKDCC FZD5 STK24 STK17A STK17B STK25 CILK1 BRD2 GRK6 STK36 STK10 BUB1 RPS6KA4 STK35 MAP3K13

Column: jci-132-156305-s050.xlsx-Lib_2-Gene_Symbol
Caption: Supplemental table 1
Genes (201): PCNA CXCR4 TAF10 ACKR4 FZD4 USP19 RARG NR5A2 GRPR GIPR ADGRF1 USP10 BABAM1 LPAR5 MKNK1 RPS27 NPSR1 ADGRL1 GPR153 TAS2R43 ATXN7L3 USP43 USP5 NR2C1 PIM1 LPAR2 LGR4 USP7 NR1I2 PPARA QRFPR OTUD5 CDK19 LATS1 LPAR6 S1PR2 TAS2R31 UCHL5 LRP5 OTUB2 P2RY1 NR1H3 NTSR1 PTGER2 DYRK3 OTUB1 GPR65 GPR87 USP48 GPR157 TPRA1 STK3 USP36 RARA F2R NR4A1 COQ8A UIMC1 USP47 RARB USP12 VRK3 NEK3 PTAFR NR2C2 WEE1 P2RY2 ATXN7 USP4 ASXL1 HNF4A CYSLTR1 GPR35 TNFAIP3 GPR39 NR6A1 GPR160 USP18 CCR1 JOSD2 LTB4R USP11 NR3C1 TAS2R30 GPRC5A HTR1D KALRN CAMK1 MC1R ATXN3 F2RL1 THRB CDKL5 FZD1 USP46 GPR161 CELSR1 FZD7 FZD2 USP40 ADGRG6 GPR143 TAS2R19 PSMD14 GPR137 LGR6 NR2F6 GPRC5C USP16 HNF4G USP8 USP38 VCPIP1 ADGRG1 USP33 NR1H2 BDKRB2 CYLD USP13 ADRA1B OTUD7B OPN3 GPR52 ADGRA3 GPER1 SSTR5 USP22 USP35 RXFP4 THRA USP28 USP1 NR4A2 CHRM3 MYSM1 TAS2R3 USP20 ENY2 USP42 VDR NR1D1 RXRA ADGRG7 USP37 PSMA7 RXRB USP21 PDK2 FZD3 DSTYK GPR132 USP3 ADGRF4 OTUD4 ERN1 USP24 CTNNB1 ADRA2A PPARG TBCK HCAR1 APC BMP2K YOD1 BAP1 WDR48 NR2F1 EIF3F ADGRL3 ADORA2B FFAR4 FZD5 NPY4R NR1D2 FZD6 COPS5 GPR107 GPRC5B ESRRA FPR1 POLR2A SF3A3 PPARD VIPR1 CCRL2 RORC NR2F2 USP14 CLK3 AXIN1 KAT2A GPR173 USP6 OXTR USP32 USP25 CELSR2 BRCC3 HRH1 MAP2K7 STAMBP

Column: jci-132-156305-s050.xlsx-Lib_3-Gene_Symbol
Caption: Supplemental table 1
Genes (201): CBR3 MMP28 SLC7A11 ESPL1 CYP4F3 FA2H RPS27 ARSL POLA1 DMBT1 ENO2 CNGA1 GLB1L2 MORC4 OTUD1 BLMH AKR1B10 PRIM1 LRP5 GLA CTNNB1 CDKN3 B3GALT5 E2F1 ACER2 GSTM4 HADH USP31 BMP7 USP44 MMEL1 AKR1C2 NEIL3 GAD1 PCNA SLC43A1 HABP2 POLR2A EPHX2 SGMS2 ELOVL7 ENPP4 STIL CMPK1 KCNE3 XDH COQ10B NEURL1B ATG4A CYP3A5 RRM1 SLC9A4 SDSL OTUD7A PSMA7 PFAS USP49 AXIN2 CDC25A B3GALT2 CP LPCAT4 CDC25C APC CTHRC1 CNTNAP3 MTHFD1 SLC2A6 NMNAT3 RRM2 ITGB8 USP53 ACSM3 B3GNT3 CST4 GAMT ACSS1 GALNT9 UAP1L1 POLD1 PKMYT1 VSIR KHK MEGF8 MSMO1 GGH ADCY3 SHMT1 B3GNT6 STARD8 OTUD3 ITGB1 BMP4 SLC4A3 SRD5A3 TMEM231 MITF NDRG2 ADAMTS14 CST1 SUPT3H DUSP5 TK1 SLC19A1 SULF2 SF3A3 ALDH3B1 GPD1L SMPD3 TUBA1A LPCAT1 EPHX1 LARGE2 CYP39A1 ADAM28 AGMAT OTUD6A ECE2 UGCG CHST4 CATSPER1 KREMEN1 STS PTPRH DHRS4L2 USP30 LYZ TMPRSS13 IDI1 NKD1 THOP1 RFK ADAM19 FMO5 TOP2A MAOB CACNB1 SMPDL3A SDR16C5 FUT3 PLA2G4A VWA2 ALDH7A1 AKR7A3 GPX2 KIF7 DTYMK ALDH1B1 SC5D USP45 ENTPD3 GCNT3 NUDT4 SLC1A4 HTRA1 GALNT5 PLTP NUDT1 TLE2 HPGD POLE ALDH3A1 CAPN8 DUSP1 PASK HMGCS2 MMP7 HAL FZD5 SLC30A7 ABCA5 COLGALT2 HMGCS1 TIMP3 AKR1B1 TFPI FZD6 HNMT HASPIN SLPI ENTPD8 ALDH1A3 ACHE ZNRF3 BIRC5 TRABD2A AQP3 RNF43 ITGB6 CAPN9 USP2 TYMS TXNDC5 ADA SLC39A8 HSD11B2 FOXRED2 SLC43A2 AXIN1 SLC34A2 CA13

Column: jci-132-156305-s050.xlsx-Lib_4-Gene_Symbol
Caption: Supplemental table 1
Genes (195): CTR9 IFT172 TMEM198 TFDP1 TNRC6A JAG1 SMURF2 TJP1 DDIT3 RAB5A DKK1 ARRB1 PLPP3 PYGO2 TLE5 WWTR1 SHH TP53 AXIN1 RPS27 ZBTB33 MACF1 RYR2 WWC1 KIAA0586 ECSIT CDH3 HBP1 DTX4 FBXW11 CSNK1G1 SDC1 NKAP APC TNRC6B WLS CTNNB1 NUMB STK3 TEAD1 FZD6 IFT46 LRRFIP2 APP SKP1 JAG2 AGO4 MOV10 AMOTL1 WNT10A TLE1 LZTS2 CDC73 ID1 NCOR2 NDP RNF138 TCTN2 PTPRU KAT2B PCNA SF3A3 RTF1 TGFBR3 LATS1 BMP2 AGO2 SEL1L FOXC1 UBA52 CD44 CTNNBIP1 ITCH WDR12 SOX4 USP34 PSENEN PSMA7 BCL9 CTNND1 UBC JUP CASP3 FBXW7 RBPJ POFUT1 ADAM17 CCNC NCOR1 HMGXB4 TULP3 IFT25 TCF7L2 NSDHL TCTN3 PIAS4 CCNY FSTL1 TJP2 IFT122 TNKS LEO1 KLHL12 DTX2 ADAM10 MAML3 MAML1 PTEN LDB1 MOB1A FRAT2 AMOTL2 PPM1A EPN1 IFT57 DAB2 TNKS2 SACK1G UBE2D3 DDB1 TWSG1 BCL9L CREB1 CSNK1G3 KDM6A YWHAE CCDC88C TEAD4 USP15 CUL1 AMOT FZD5 SLC39A5 MIB1 CAV1 CHD8 WNT7B B4GALT1 HES1 AGO1 APH1A NHERF1 LFNG CUL3 TLE3 LRP5 POGLUT1 SSNA1 GMDS RBM15 SMURF1 IFT52 SPEN IFT20 TAX1BP3 CALCOCO1 EPN2 MAML2 RITA1 UBB RPS27A LRP6 TBL1X SNW1 UBE2B MDK NDST1 NCSTN SMAD5 NXN PSEN1 EGR1 BRD7 SKI ZRANB1 MIB2 MSX2 IHH ZFYVE16 FKBP8 ITGB1BP1 MESD SAV1 PSEN2 RNF146 FURIN STRN SPIN1 YWHAB KIF3A RO60 SENP2 PORCN TEAD3 POLR2A
